Source: Rummagene, which extracts columns of genes from supplementary tables. Genes are given as human symbols even where the study used another organism, and not in the table's order.

Genes (1045): ABCF1, ACAT2, ACOT7, ACTB, ACTL6A, ACTN4, ACTR3, ACVRL1, ADISSP, ADM, ADRM1, AHNAK, AHSA1, AK2, AKR1B1, ALDH1A1, ALDH2, ALDOA, ALG3, AMD1, ANAPC11, ANAPC15, ANAPC5, ANGPT2, ANKRD1, ANP32A, ANP32E, ANXA1, ANXA2, AP1S1, AP2S1, APMAP, APOD, ARF1, ARF4, ARHGAP29, ARHGDIA, ARHGDIB, ARL4A, ARL6IP1, ARPC2, ARPC5, ARPC5L, ASAH1, ASF1B, ASPH, ASPM, ATAD2, ATAD3A, ATP1A1, ATP1B1, ATP1B3, ATP5F1B, ATP5MC1, ATP5MC3, ATP5MF, ATP5PF, ATP6V0B, ATXN3, AUP1, AURKA, AURKAIP1, AURKB, AXL, B2M, BABAM1, BANF1, BAZ1B, BCL2L12, BDP1, BFAR, BGN, BIRC5, BNIP3L, BOLA3, BOP1, BRI3, BRIX1, BSG, BTG1, BTG3, BUD23, BUD31, BZW2, C12orf75, C19orf53, C1QBP, CACYBP, CALM1, CALM2, CALM3, CALR, CALU, CAMLG, CAP1, CAPN2, CAPZA1, CARD16, CASP4, CAV1, CAVIN2, CAVIN3, CBR1, CBX1, CBX3, CBX5, CCDC124, CCDC167, CCDC34, CCNA2, CCNB1, CCNB2, CCND1, CCNI, CCT2, CCT3, CCT5, CCT6A, CCT7, CCT8, CD320, CD44, CD74, CD99, CDC20, CDC42EP3, CDC42EP5, CDCA3, CDCA4, CDH13, CDK1, CDK2AP2, CDK4, CDKN1C, CDKN3, CEACAM1, CEBPD, CENPA, CENPE, CENPF, CENPH, CENPK, CENPM, CENPN, CENPU, CENPW, CEP55, CFL1, CHAF1A, CHCHD2, CHCHD3, CHLSN, CHPT1, CKAP2, CKAP4, CKLF, CKS1B, CKS2, CLDN11, CLDN5, CLEC14A, CLEC4M, CLIC1, CLSPN, CLU, CMC2, CMSS1, CMTM7, CNBP, CNIH4, CNN3, CNP, COA4, COL4A1, COL4A2, COL9A3, COMMD6, COPS6, COPS8, CORO1B, COTL1, COX17, COX20, COX4I1, COX7A1, COXFA4, CRELD2, CREM, CSE1L, CSRP1, CSRP2, CST3, CTHRC1, CTNNAL1, CTSC, CTSD, CTSL, CYB5B, CYB5D2, CYB5R3, CYBA, CYC1, CYCS, DAZAP1, DBF4, DBI, DCBLD2, DCPS, DCXR, DDX17, DDX18, DDX21, DDX39A, DDX46, DEK, DENR, DEPDC1, DEPP1, DHCR24, DHCR7, DHFR, DIPK2B, DKC1, DKK3, DLGAP5, DNAJA1, DNAJB11, DNAJC2, DNAJC4, DNAJC8, DNAJC9, DNMT1, DRAP1, DRG1, DSTN, DTD1, DTYMK, DUSP1, DUSP4, DUSP5, DUT, DYNC2I2, DYNLL1, E2F1, EBNA1BP2, EBP, ECHS1, EDN1, EDNRB, EEF1A1, EEF1E1, EEF2, EID1, EIF1, EIF1AX, EIF2A, EIF2S1, EIF2S2, EIF3A, EIF3B, EIF3E, EIF3F, EIF4A2, EIF4B, EIF4EBP1, EIF4G1, EIF4G2, EIF4H, EIF5, EIF5A, EIF5B, EIF6, ELAVL1, ELOC, EMG1, EMP3, ENG, ENO1, EPAS1, ERG28, ERGIC2, ERH, ERI3, ETFB, ETV4, EVA1B, EWSR1, EXOSC8, EZH2, FADS1, FAM174C, FAM3C, FAM43A, FASN, FASTKD4, FCGRT, FDFT1, FDPS, FEN1, FH, FHL2, FKBP3, FKBP4, FLOT1, FNDC3A, FOS, FOSL1, FOXM1, FSCN1, FUS, FXYD5, GADD45B, GADD45GIP1, GALE, GAPDH, GAS6, GCLM, GCSH, GGA1, GGCT, GGH, GIMAP1, GIMAP4, GINS2, GIPC1, GLO1, GLRX3, GLRX5, GMFG, GMNN, GMPPB, GNAS, GNG5, GNL3, GPATCH4, GPIHBP1, GPN3, GPS1, GPX8, GRAMD1A, GRB10, GRK6, GRN, GRPEL1, GSPT1, GSTO1, GSTP1, GTF2A2, GTF3C6, GTPBP4, GTSE1, GYPC, H2AX, H2AZ1, H2AZ2, H3-3B, H4C3, HACD3, HAX1, HDAC2, HDDC2, HDGF, HEBP1, HELLS, HERPUD1, HES1, HEY1, HHIP, HLA-A, HLA-B, HLA-C, HLA-E, HLX, HMBOX1, HMG20B, HMGA1, HMGB1, HMGB2, HMGB3, HMGN1, HMGN2, HMMR, HNRNPA1, HNRNPA2B1, HNRNPA3, HNRNPAB, HNRNPC, HNRNPD, HNRNPDL, HNRNPH1, HNRNPH3, HNRNPK, HNRNPM, HNRNPR, HNRNPU, HOXB8, HOXD8, HRAS, HSBP1, HSD17B11, HSD17B2, HSP90AA1, HSP90AB1, HSP90B1, HSPA5, HSPB1, HSPD1, HSPE1, HSPH1, ID1, IDH2, IER2, IFITM2, IFITM3, IFRD2, IFT25, IGBP1, IGF2BP3, IGFBP6, IGFBP7, IL32, IL6ST, ILF2, ILF3, IMP4, IMPDH1, ISG20, ITGAE, ITM2B, JPT1, JUNB, JUP, KANK3, KCTD12, KDELR2, KIF20B, KIF22, KIF23, KIF5B, KLF6, KLHDC8B, KMT2E, KNSTRN, KPNA2, KPNB1, KRT10, LAMB2, LAPTM5, LAYN, LDB2, LDHA, LDHB, LETMD1, LGALS1, LGALS3, LIPA, LMNA, LMNB1, LMNB2, LRMDA, LRP10, LRR1, LRRC59, LSM2, LSM3, LSM4, LSM5, LSM7, LXN, LY96, LYAR, MACROH2A1, MAD2L1, MAD2L2, MAGOH, MAGOHB, MALSU1, MANF, MAP1B, MAP1LC3A, MARCKS, MCAM, MCM3, MCM5, MCM7, MDH2, MDK, MEA1, MESD, METRN, METTL5, MFSD12, MGST1, MGST2, MICOS10, MIF, MKI67, MKKS, MLEC, MLF2, MLLT11, MMRN1, MORF4L1, MORF4L2, MOSMO, MRFAP1, MRPL12, MRPL14, MRPL17, MRPL18, MRPL20, MRPL21, MRPL24, MRPL3, MRPL37, MRPL4, MRPL40, MRPL42, MRPL47, MRPL51, MRPL55, MRPL57, MRPS12, MRPS15, MRPS26, MRPS34, MRPS6, MRTO4, MT-ATP6, MT-ND2, MT-ND4, MT-ND5, MT1E, MT1X, MT2A, MTCH1, MTCH2, MTHFD2, MTHFR, MTX1, MXD3, MXD4, MYBL2, MYCT1, MYDGF, MZT1, N4BP2L2, NAA50, NAE1, NARS1, NASP, NAXE, NCAPH2, NDUFA12, NDUFA6, NDUFA9, NDUFAB1, NDUFAF2, NDUFAF3, NDUFAF8, NDUFB3, NDUFB6, NDUFB9, NDUFC2, NDUFS6, NES, NFATC1, NFIB, NFKBIA, NHP2, NID1, NME1, NME4, NOB1, NOC2L, NOL7, NOLC1, NOP16, NOP53, NOP56, NOP58, NPC2, NPM3, NQO1, NR1H3, NR2F1, NR2F2, NRN1, NT5DC2, NTAN1, NTMT1, NTN4, NUCKS1, NUCLEOLIN, NUDC, NUDT1, NUDT14, NUDT15, NUF2, NUPR1, NUSAP1, NUTF2, NXN, NXT1, ODC1, OPTN, ORAI3, ORC6, OXA1L, PA2G4, PAFAH1B3, PAICS, PAQR4, PARK7, PARP1, PAXX, PBK, PCBP4, PCLAF, PCMT1, PCNA, PDAP1, PDCD5, PDE2A, PDIA3, PDIA4, PDIA6, PDK4, PDLIM1, PEBP1, PECAM1, PFDN2, PFDN5, PFDN6, PFN1, PFN2, PGAM1, PGK1, PGP, PHACTR2, PHB1, PHB2, PHF19, PHGDH, PHLDA1, PHLDA2, PHLDA3, PIMREG, PIN1, PKM, PLAT, PLAUR, PLK1, PLOD3, PLPP1, PLPP2, PLSCR4, PMAIP1, PMP22, PNPLA2, PNRC1, POLD2, POLE3, POLE4, POLR1D, POLR2C, POLR2E, POLR2F, POLR2J, POLR2K, POLR3G, POLR3H, POLR3K, POP5, POP7, PPFIBP1, PPIA, PPIC, PPIH, PPM1G, PPP1R14B, PPP4C, PRC1, PRDX1, PRDX3, PRDX4, PRDX6, PRELID1, PRKDC, PRMT1, PRNP, PROX1, PRPF31, PRPF40A, PRR11, PRRC2C, PRXL2A, PSIP1, PSMA3, PSMA4, PSMA5, PSMA7, PSMB2, PSMB3, PSMB8, PSMC1, PSMC2, PSMC3, PSMC4, PSMC5, PSMD1, PSMD11, PSMD14, PSMD2, PSMD3, PSMD7, PSMD8, PSME2, PSME3, PSMG1, PSMG3, PTGES3, PTMA, PTPRE, PTS, PTTG1, PXDC1, PYCARD, PYCR1, QDPR, RAB34, RAB5C, RAC3, RACK1, RAD21, RAD23A, RAD51AP1, RAD51C, RALY, RAMP2, RAMP3, RAN, RANBP1, RBBP7, RBM8A, RBP1, RBPMS, RBX1, RCAN1, RCN2, RCSD1, RDX, REEP4, RELN, RER1, RFC2, RFC4, RFK, RGL2, RHEB, RHOBTB3, RHOC, RHOJ, RNASEH1, RNASEH2A, RNF126, RNPS1, RPA3, RPL10, RPL13, RPL15, RPL22L1, RPL26, RPL26L1, RPL27A, RPL31, RPL34, RPL39, RPL39L, RPL7, RPL9, RPN2, RPS14, RPS15A, RPS19BP1, RPS24, RPS25, RPS28, RPS3, RPS3A, RPS4X, RPS6, RPS6KA2, RPS7, RRM2, RRP36, RRP7A, RSL1D1, RSRP1, RTN4, RUVBL1, RUVBL2, S100A10, S100A11, S100A6, SAC3D1, SAE1, SARAF, SAT1, SAT2, SCNN1B, SDF2L1, SDHB, SEC61G, SELENOK, SELENOP, SELENOW, SERBP1, SERPINB1, SERPINE1, SERPINE2, SERPINH1, SET, SF3A3, SFPQ, SGO1, SGO2, SH3BGRL, SH3BGRL3, SH3KBP1, SIGMAR1, SIRAL2, SIVA1, SKA2, SKIC8, SLBP, SLC1A5, SLC20A1, SLC25A6, SLC35B1, SLC3A2, SLC40A1, SLIRP, SMARCA4, SMARCB1, SMARCC1, SMC1A, SMC2, SMC3, SMC4, SMS, SMTN, SNCG, SNRNP25, SNRNP40, SNRNP70, SNRPA1, SNRPB, SNRPB2, SNRPC, SNRPD1, SNRPD2, SNRPD3, SNRPE, SNRPF, SNRPG, SNU13, SOCS3, SOD1, SON, SPATS2L, SPC24, SPC25, SPCS1, SPHK1, SPTBN1, SPTSSA, SQLE, SRGN, SRI, SRM, SRP9, SRPK1, SRRM1, SRSF1, SRSF10, SRSF2, SRSF3, SRSF7, SRSF9, SSB, SSBP1, SSR1, SSRP1, SSU72, ST3GAL4, STARD3NL, STC1, STIP1, STK17A, STMN1, STRAP, SULT1C4, SUMO3, SUPT16H, SVIL, SVIP, SYNCRIP, TACC3, TAF6, TAF9, TAGLN2, TALDO1, TBCB, TCEA1, TCEAL4, TCF19, TCF4, TCP1, TECR, TFDP1, TFF3, TFG, TFPI, TFPI2, TGFB1I1, TGFBI, TGFBR2, THOC3, THOP1, TIMCC, TIMM10, TIMM13, TIMM17A, TIMM50, TIMM8B, TIMP3, TIPE1, TK1, TMED2, TMED9, TMEM106C, TMEM109, TMEM147, TMEM14B, TMEM160, TMEM167A, TMEM204, TMEM208, TMEM219, TMPO, TNFRSF12A, TNFRSF14, TNFSF12, TOMM22, TOMM40, TOP1, TOP2A, TPD52, TPI1, TPM1, TPM2, TPM3, TPM4, TPR, TPT1, TPX2, TRA2B, TRAF4, TRAPPC6A, TRIP13, TROAP, TSPAN13, TUBA1A, TUBA1B, TUBA1C, TUBB, TUBB2A, TUBB4B, TUBB6, TUBG1, TUFM, TXN, TXNDC12, TXNDC17, TXNL4A, TXNRD1, TYMS, U2SURP, UBA2, UBE2C, UBE2E3, UBE2I, UBE2L3, UBE2M, UBE2N, UBE2S, UBE2T, UBE2V2, UBXN1, UCHL1, UFD1, UHRF1, UQCC2, UQCC3, UQCR10, UQCRB, UQCRC1, UQCRQ, USP1, USP53, UXS1, VAMP5, VASP, VDAC1, VDAC3, VIM, VPS28, VPS29, VPS35L, VPS4A, VWF, WBP11, WDR1, WDR18, WSB1, WWTR1, XRCC5, XRCC6, YARS1, YBX1, YPEL3, YPEL5, YWHAB, YWHAE, YWHAH, YWHAQ, YWHAZ, ZC3H15, ZCCHC17, ZFP36, ZFP36L2, ZNF467, ZNF581, ZWINT
Column: jciinsight-9-171821-s098.xlsx-LECI_cluster0_markers-Unnamed_0

Genes (631): ACAT2, ACE, ACP1, ACTB, ACVRL1, ADAM15, ADGRF5, ADGRG1, ADM, AHSA1, AK6, AKAP12, ALDH1A1, AMD1, ANKRD1, ANP32A, ANP32E, AP1S1, ARF1, ARHGDIB, ARL4A, ARL6IP1, ASAP1, ASF1B, ASPM, ATAD2, ATAD3A, ATIC, ATP1A1, ATP1B3, ATP5MC1, ATP5PF, ATP6V0B, ATP8B1, ATXN10, AURKA, AURKAIP1, AURKB, AXL, B2M, B4GALT1, BAZ1B, BBC3, BCL2L12, BGN, BIRC5, BOP1, BRI3, BRIX1, BTF3L4, BUB3, BUD31, C12orf75, C19orf33, C1QBP, CACYBP, CALCRL, CALM2, CALU, CARHSP1, CAVIN2, CBR1, CBX1, CBX3, CBX5, CCDC34, CCDC85B, CCN2, CCNA2, CCNB1, CCNB2, CCNI, CCT2, CCT3, CCT5, CCT6A, CD40, CD44, CD59, CD74, CD93, CD99, CDC20, CDC42EP1, CDCA3, CDCA4, CDH5, CDK1, CDK4, CDKN1A, CDKN3, CDT1, CENPA, CENPE, CENPF, CENPK, CENPM, CENPN, CENPU, CENPW, CEP55, CFLAR, CHAF1A, CHCHD2, CHCHD3, CHRAC1, CHURC1, CIAPIN1, CIRBP, CKAP2, CKLF, CKS1B, CKS2, CLDN11, CLEC14A, CLMB, CLSPN, CMC2, CMTM7, CNBP, CNP, COL4A1, COL4A2, COL9A3, COPRS, COPS7A, COTL1, CREM, CRIM1, CRIP2, CSRP2, CTHRC1, CTSL, CYBA, CYC1, CYCS, DAB2, DAP, DBF4, DCBLD2, DDX18, DDX21, DDX39A, DEK, DEPDC1, DEPP1, DGUOK, DHFR, DKC1, DKK3, DLGAP5, DNAJA1, DNAJB11, DNAJC15, DNAJC2, DNAJC9, DNMT1, DTD1, DTYMK, DUT, DYNC2I2, DYNLL1, DYSF, EBNA1BP2, EBP, ECE1, EDN1, EEF1E1, EFNA1, EFNB1, EID1, EIF4A1, EIF4A3, EIF4EBP1, EIF5, EIF5A, ENG, ENO1, EPAS1, ERGIC2, ERH, ESAM, ESM1, ETFB, EXOSC8, FABP4, FABP5, FAM3C, FAM43A, FASTKD4, FBLIM1, FEN1, FHL2, FILIP1L, FKBP4, FLNA, FLOT1, FLRT2, FN1, FOSL1, FOXM1, FST, FTH1, FTL, FUS, GADD45GIP1, GCSH, GDF15, GIMAP7, GINS2, GMNN, GMPS, GNAS, GNL3, GPATCH4, GPX1, GPX4, GPX8, GRB10, GRK6, GSN, GSTO1, GTF3A, GTPBP4, GTSE1, H1-10, H2AX, H2AZ1, H2AZ2, H3-3B, H4C3, HAX1, HDAC7, HHIP, HMG20B, HMGA1, HMGB1, HMGB2, HMGB3, HMGN1, HMGN2, HMMR, HNRNPA0, HNRNPA2B1, HNRNPAB, HNRNPDL, HNRNPR, HSBP1, HSP90AA1, HSP90AB1, HSPA5, HSPBP1, HSPD1, HSPE1, HSPG2, ICAM2, IFRD2, IFT25, IGFBP7, IL32, IL6ST, ILF2, ILF3, IMP3, INKA1, IQGAP1, ITGA10, ITGA5, ITGA6, ITGB1, ITM2A, ITM2C, JPT1, KDELR2, KIF20B, KIF22, KIF5B, KLF6, KNSTRN, KPNA2, KPNB1, LAPTM4B, LDHA, LDHB, LGALS1, LGALS9, LIMS2, LIPA, LPAR6, LRRC32, LRRC59, LSM2, LSM3, LSM4, LSM5, LSM7, LXN, LY6E, MAD2L1, MAGOHB, MALSU1, MANF, MAP4K4, MCM3, MCM7, MDH2, METRN, METTL5, MFSD12, MGP, MGST1, MKI67, MLEC, MLF2, MMRN2, MORF4L2, MOSMO, MRPL12, MRPL18, MRPL3, MRPL4, MRPL51, MRPS26, MRPS34, MRPS6, MT-ND2, MT1E, MT1X, MT2A, MTCH1, MTCH2, MTHFD2, MVP, MXD3, MXD4, MYBL2, MYL6, MYL9, MZT1, NAE1, NASP, NCAPH2, NDUFA6, NDUFB10, NDUFS3, NEDD4L, NHP2, NME1, NME4, NMRK1, NOP16, NOP56, NOP58, NOTCH4, NPC2, NPDC1, NQO1, NR2F1, NRP2, NT5DC2, NTMT1, NTN4, NUCKS1, NUCLEOLIN, NUDC, NUDT1, NUF2, NUSAP1, OCIAD2, ODC1, ODF2L, OPTN, ORC6, PA2G4, PAFAH1B3, PALMD, PARK7, PARP1, PBK, PCBP4, PCLAF, PCNA, PDAP1, PDGFB, PDIA4, PDLIM5, PDPN, PECAM1, PFDN2, PFDN5, PGAM1, PGF, PGK1, PGM2L1, PGP, PHB1, PHF19, PHLDA1, PHLDA2, PIMREG, PKM, PLAUR, PLEKHA1, PLIN3, PLK1, PLK2, PLOD3, PLPP2, PLXNA2, PLXND1, PMP22, PNN, PNRC1, PODXL, POLD2, POLE4, POLR1F, POLR2E, POLR2F, POLR3G, POLR3K, POP7, PPFIBP1, PPIB, PPM1G, PRC1, PRCP, PRDX1, PRELID1, PRMT1, PRNP, PROCR, PSIP1, PSMA7, PSMC4, PSMC5, PSMD14, PSMD2, PSMD7, PSMG1, PSMG3, PSMG4, PTGES3, PTS, PTTG1, PXDN, PYCR1, PYGB, RAB34, RAC2, RAC3, RAD21, RAD23A, RAI14, RALY, RAMP3, RAN, RANBP1, RBM17, RBM8A, RBP1, RCAN1, RCN2, RDX, RELB, RFC2, RGCC, RGS3, RHEB, RHOB, RHOC, RHOG, RILPL2, RNASE1, RNASEH2A, RNF126, RNF7, RNPS1, ROBO4, RPA3, RPL10, RPL39L, RPP30, RPS26, RPS27L, RRAS, RRAS2, RRM2, RRP7A, RUVBL1, SAC3D1, SAE1, SDCBP, SDF2L1, SEC14L1, SELENOM, SERBP1, SERF2, SERPINB1, SERPINE2, SERPINH1, SET, SF3B2, SFPQ, SGO1, SGO2, SH3BGRL, SH3KBP1, SKA2, SLC12A2, SLC16A3, SLC20A1, SLC38A2, SLC3A2, SMARCA4, SMARCB1, SMC1A, SMC2, SMC3, SMC4, SMIM15, SMYD2, SNRNP40, SNRNP70, SNRPB, SNRPB2, SNRPD1, SNRPG, SNU13, SOD2, SOX4, SOX7, SPARC, SPATS2L, SPC25, SPRY1, SQSTM1, SRGN, SRI, SRM, SRRM1, SRRM2, SRSF10, SRSF2, SRSF3, SRSF7, SRSF9, SSB, SSBP1, SSU72, ST3GAL4, STING1, STIP1, STK17A, STMN1, SUPT16H, TAPBP, TCF19, TCF4, TCN2, TCP1, TECR, TFF3, TFG, TGFBR2, TGM2, THOC3, THRAP3, TIE1, TIMM50, TIMP3, TK1, TKT, TMED2, TMED4, TMEM106C, TMEM14B, TMEM204, TMEM219, TMPO, TNFRSF12A, TOMM40, TOP1, TOP2A, TPD52, TPI1, TPM2, TPX2, TRIP13, TROAP, TSN, TSPAN18, TSPAN3, TUBA1B, TUBA1C, TUBA4A, TUBB, TUBB2A, TUBB4B, TUBB6, TUBG1, TXNRD1, TYMS, U2SURP, UBA2, UBE2C, UBE2I, UBE2M, UBE2N, UBE2S, UBE2T, UCHL1, UQCR10, UQCRC1, UROD, USP1, USP53, UTRN, VAMP5, VAT1, WASF2, WDR54, WSB1, XRCC5, XRCC6, YARS1, YPEL2, YWHAH, ZCCHC17, ZNF581, ZWINT
Column: jciinsight-9-171821-s098.xlsx-LECII_cluster1_markers-Unnamed_0

Genes (809): ACE, ACOT7, ACTB, ACTL6A, ACTN4, ACVRL1, ADIRF, ADM, ADRM1, ADSL, AHSA1, AKR1B1, ALDH1A1, ALDH1A3, AMD1, ANAPC5, ANGPT2, ANKRD55, ANLN, ANP32A, ANP32B, ANP32E, APLP2, ARF1, ARHGAP18, ARHGAP29, ARID5B, ARL6IP1, ARL6IP6, ARLN, ARPC5L, ASF1B, ASPH, ASPM, ATAD2, ATAD3A, ATF4, ATIC, ATP1A1, ATP1B1, ATP1B3, ATP2B1, ATP5MC1, ATP5MC3, ATP5PF, ATP6V0B, ATXN10, AUP1, AURKA, AURKAIP1, AURKB, AXL, B2M, BAZ1B, BCL2L12, BGN, BIRC5, BMPR2, BOD1, BOLA3, BOP1, BRIX1, BSG, BTF3, BTG1, BTG3, BUB3, BUD23, BUD31, BZW2, C12orf75, C1QBP, CACYBP, CALM2, CALR, CALU, CARD16, CASP4, CAVIN2, CBR1, CBR3, CBX1, CBX3, CBX5, CBX6, CCDC34, CCN1, CCN2, CCNA2, CCNB1, CCNB2, CCNI, CCT2, CCT3, CCT5, CCT6A, CCT7, CD320, CD34, CD36, CD40, CD44, CD74, CD99, CDC20, CDC25B, CDC42EP3, CDCA3, CDCA4, CDCA5, CDCA8, CDH5, CDK1, CDK4, CDKN3, CDT1, CEACAM1, CENPA, CENPE, CENPF, CENPH, CENPK, CENPM, CENPN, CENPU, CENPW, CEP55, CETP, CHAF1A, CHCHD2, CHCHD3, CHLSN, CHPT1, CKAP2, CKAP2L, CKAP4, CKB, CKLF, CKS1B, CKS2, CLDN5, CLSPN, CMC2, CMSS1, CMTM7, CNBP, CNN3, CNP, COL4A1, COL4A2, COL6A1, COL6A2, COL9A3, COMMD6, COPRS, COPS6, COPS8, CORO1B, COTL1, COX6C, COX7A1, CRACR2B, CSE1L, CSRP2, CST3, CSTB, CTHRC1, CTSC, CTSL, CTSZ, CYB5B, CYCS, DBF4, DCBLD2, DCPS, DDX18, DDX21, DDX39A, DDX46, DEK, DEPDC1, DEPP1, DHFR, DIAPH3, DIPK2B, DKC1, DKK3, DLGAP5, DNAJA1, DNAJB1, DNAJB11, DNAJC2, DNAJC9, DNMT1, DRAP1, DRG1, DTYMK, DUSP1, DUSP4, DUT, DYNC2I2, DYNLL1, E2F1, EBNA1BP2, EDN1, EEF1E1, EFEMP1, EIF1AX, EIF2S2, EIF3B, EIF3E, EIF3F, EIF4EBP1, EIF4H, EIF5, EIF5A, EIF5B, EIF6, EMG1, EMP3, ENG, ENO1, EPAS1, EPS8, ERGIC2, ERRFI1, ESM1, ETV4, EXOC6, EXOSC8, EZH2, FABP4, FABP5, FABP7, FAM3C, FARSB, FASTKD4, FCGRT, FEN1, FHL2, FKBP4, FLOT1, FOSL1, FOXM1, FRMD4A, FTH1, FUS, GADD45B, GADD45GIP1, GALE, GALNT18, GAPDH, GAS6, GASK1B, GCSH, GGA1, GGCT, GIMAP4, GIMAP7, GINS2, GJA1, GJA4, GLO1, GLRX5, GMFG, GMNN, GNG11, GNG5, GNL3, GPATCH4, GPIHBP1, GPN3, GRK6, GRN, GSPT1, GSTO1, GTF2A2, GTF3C6, GTSE1, GUCY1A1, GYPC, H1-10, H2AX, H2AZ1, H2AZ2, H3-3B, H4C3, HACD3, HAX1, HCFC1R1, HDAC2, HDDC2, HDGF, HEBP1, HELLS, HERPUD1, HEY1, HHIP, HINT2, HLA-A, HLA-B, HLA-C, HLA-DRA, HLA-E, HLX, HMBOX1, HMG20B, HMGA1, HMGB1, HMGB2, HMGB3, HMGN1, HMGN2, HMMR, HNRNPA0, HNRNPA1, HNRNPA2B1, HNRNPA3, HNRNPAB, HNRNPD, HNRNPDL, HNRNPH3, HNRNPR, HNRNPU, HNRNPUL1, HOXB8, HOXB9, HPCAL1, HSBP1, HSP90AA1, HSP90AB1, HSPA8, HSPB1, HSPBP1, HSPD1, HSPE1, HSPG2, HSPH1, ID1, ID3, IFITM2, IFITM3, IFNGR2, IFRD2, IFT25, IGF2BP3, IGFBP4, IGFBP6, IGFBP7, IL6ST, ILF2, ILF3, IMP4, ITGA1, ITGB3BP, ITM2B, ITM2C, ITPRID2, JPT1, JUNB, JUP, KANK3, KCTD12, KDELR2, KIF20B, KIF22, KIF23, KIF2C, KIF5B, KIFC1, KNSTRN, KPNA2, KPNB1, KRT10, LAPTM5, LDB2, LDHA, LDHB, LGALS3, LIPA, LMNA, LMNB1, LMNB2, LMO4, LRP10, LRR1, LRRC59, LSM2, LSM3, LSM4, LSM5, LSM7, LXN, LYAR, MAD2L1, MAD2L2, MAGI1, MAGOHB, MALSU1, MANF, MAP1B, MCM3, MCM5, MCM7, MDH2, MDK, MEA1, MESD, METRN, MFSD12, MGMT, MGP, MGST2, MIA, MKI67, MLEC, MLF2, MLLT11, MMP2, MMRN1, MORF4L2, MOSMO, MRPL12, MRPL18, MRPL3, MRPL37, MRPL4, MRPL42, MRPL51, MRPL55, MRPL57, MRPS26, MRPS34, MRPS6, MRTO4, MSRB2, MT-ND2, MT1X, MT2A, MTCH1, MTHFD2, MXD3, MXD4, MYBL2, MYCT1, MYL12B, MYL6, MYL9, MZT1, NAE1, NAP1L4, NASP, NBDY, NCAPG, NCAPH2, NDC80, NDUFA1, NDUFA6, NET1, NFIB, NGFR, NHP2, NME1, NME4, NOC2L, NOP16, NOP56, NOP58, NOTCH4, NRN1, NT5DC2, NTMT1, NTN4, NUCKS1, NUCLEOLIN, NUDC, NUDT1, NUDT14, NUF2, NUSAP1, OCIAD2, ODC1, OPTN, ORC6, PA2G4, PAFAH1B3, PAICS, PAQR4, PARP1, PBK, PCBP4, PCLAF, PCMT1, PCNA, PCOLCE, PDAP1, PDCD5, PDIA4, PDLIM1, PDLIM2, PDLIM7, PDPN, PECAM1, PFDN2, PFN2, PGAM1, PGP, PHACTR2, PHB1, PHB2, PHF19, PHF5A, PHGDH, PHLDA1, PHLDA2, PIMREG, PIN1, PKM, PLAAT3, PLAT, PLAUR, PLK1, PLOD3, PLPP1, PLPP2, PMAIP1, PMP22, PNRC1, POC1A, PODXL, POLD2, POLE3, POLE4, POLR2C, POLR2F, POLR2I, POLR2J, POLR2L, POLR3G, POLR3H, POLR3K, POP7, PPAN, PPIC, PPM1G, PPP1R14B, PRC1, PRCP, PRDX2, PRDX5, PRDX6, PRELID1, PRMT1, PRNP, PRPF31, PRR11, PRR7, PRSS23, PRXL2A, PSAT1, PSIP1, PSMB2, PSMC3IP, PSMC5, PSMD11, PSMD14, PSMD2, PSMD7, PSME1, PSMG1, PSMG3, PSMG4, PTGES3, PTS, PTTG1, PYCARD, PYCR1, PYGB, RAB34, RAC3, RAD21, RAD23A, RAD51, RAD51AP1, RALY, RAMP1, RAMP2, RAMP3, RAN, RANBP1, RBM8A, RBP1, RBX1, RCAN1, RCN2, REEP4, RER1, RFC2, RFC4, RGCC, RHEB, RHNO1, RHOB, RHOBTB3, RNASEH2A, RNF126, RNF26, RNPS1, ROBO4, RPA3, RPL10, RPL22L1, RPL26L1, RPL31, RPL34, RPL39L, RPL7, RPS19BP1, RPS27L, RPS4X, RRM2, RRP7A, RSL1D1, RTN4, RUVBL1, RUVBL2, S100A10, S100A11, S100A4, S100A6, S100B, SAC3D1, SAE1, SARAF, SAT1, SAT2, SDF2L1, SEC14L1, SELENOK, SELENOW, SERBP1, SERF2, SERPINB1, SERPINE1, SERPINE2, SERPINH1, SET, SFPQ, SFRP1, SGO1, SGO2, SH3BGRL3, SH3KBP1, SIGMAR1, SIVA1, SLBP, SLC1A5, SLC20A1, SLC25A6, SLC26A2, SLC39A1, SLC3A2, SLC5A6, SLIRP, SMARCA4, SMARCB1, SMARCC1, SMC1A, SMC2, SMC3, SMC4, SMS, SNCG, SNRNP25, SNRNP40, SNRNP70, SNRPA1, SNRPB, SNRPB2, SNRPC, SNRPD1, SNRPD3, SNRPE, SNRPF, SNRPG, SNU13, SORBS2, SPATS2L, SPC24, SPC25, SPDL1, SPINT2, SPTBN1, SRM, SRP9, SRRM1, SRRM2, SRSF1, SRSF10, SRSF2, SRSF3, SRSF7, SRSF9, SSB, SSBP1, SSR1, SSRP1, ST13, ST3GAL4, STING1, STIP1, STK17A, STMN1, STRAP, STUB1, SULT1C4, SUPT16H, SYNCRIP, TACC3, TAGLN2, TBCA, TCF19, TCF4, TCP1, TECR, TEDC1, TEX30, TFF3, TFPI, TGFBI, TGFBR2, THBS1, THOP1, TIE1, TIMCC, TIMM10, TIMM50, TINAGL1, TK1, TMEM106C, TMEM147, TMEM204, TMEM255B, TMPO, TMSB4X, TNFRSF12A, TNFSF10, TOMM22, TOMM40, TOP1, TOP2A, TPI1, TPM2, TPR, TPRKB, TPT1, TPX2, TRA2B, TRIP13, TROAP, TUBA1A, TUBA1B, TUBA1C, TUBB, TUBB2A, TUBB2B, TUBB4B, TUBB6, TUBG1, TXNRD1, TYMS, U2SURP, UACA, UBA2, UBE2C, UBE2E3, UBE2I, UBE2J1, UBE2M, UBE2N, UBE2S, UBE2T, UCHL1, UHRF1, UPP1, UQCC2, UQCR10, UQCRB, UQCRC1, USP1, USP53, UXS1, VAMP5, VDAC1, VIM, VWF, WBP11, WSB1, XRCC5, XRCC6, YARS1, YBX1, YPEL3, YWHAH, YWHAQ, ZC3H15, ZCCHC17, ZNF511, ZWINT
Column: jciinsight-9-171821-s098.xlsx-LECIII_cluster2_markers-Unnamed_0

Genes (366): AAMDC, ACAT2, ADI1, ADSL, ALDH1A1, ANAPC15, ANGPT2, ANKH, ANKRD1, ANP32B, ANP32E, ANXA1, APH1A, APP, ARF1, ARHGAP29, ARHGDIA, ARL6IP1, ARPC5, ARPC5L, ASPM, ATP1A1, ATP1B1, ATP5IF1, AXL, BACE2, BANF1, BIRC5, BSG, BTG3, C11orf58, CALM1, CALM2, CALM3, CALU, CAV1, CAV2, CAVIN1, CAVIN3, CBX1, CCDC167, CCN1, CCN2, CCNA2, CCNB1, CCNB2, CCND1, CD44, CD74, CDC20, CDC25B, CDCA3, CDK1, CDK2AP2, CDKN3, CEBPB, CENPA, CENPE, CENPF, CENPM, CENPN, CENPW, CEP55, CHCHD1, CKAP2, CKS1B, CKS2, CLEC14A, CMTM7, CNIH4, CNP, COL9A3, COQ2, COTL1, CSRP2, CTHRC1, CTSC, CTSD, CUTA, DBI, DCBLD2, DDX39A, DDX3X, DEK, DEPP1, DKK3, DLGAP5, DNAJB1, DNAJB4, DNAJC15, DNAJC8, DRAP1, DTYMK, DUSP4, DUT, DYNLL1, DYNLT1, EBP, EEF2, EFEMP1, EGFL7, EI24, EIF1AX, EIF4G2, ELOC, EMC9, EMP3, ENO1, ENY2, ERH, ERRFI1, ESM1, ETV4, EXOSC8, FABP5, FAM3C, FDFT1, FDPS, FHL2, FLOT1, FOS, FOSL1, FOXM1, FST, FTL, GAPDH, GGA1, GGH, GLRX5, GNG11, GTSE1, GUK1, H1-10, H2AJ, H2AZ1, H2AZ2, H4C3, HDDC2, HHIP, HMGA1, HMGB1, HMGB2, HMGB3, HMGN2, HMMR, HNRNPA2B1, HNRNPA3, HNRNPD, HNRNPDL, HNRNPH3, HNRNPM, HNRNPR, HOXB8, HRAS, HSP90AB1, HSPB1, HYAL2, IDH2, IFITM2, IGF2BP3, IGFBP4, IGFBP6, ILK, ISOC2, ITGB1BP1, ITM2C, JPT1, JUN, KIF20A, KIF4A, KIF5B, KNSTRN, LBR, LDHB, LMNA, LMNB2, LMO2, LRR1, LSM3, LSM5, MAF1, MAGEF1, MAGOH, MALL, MAP3K11, MARCKS, MED10, METRN, MFSD12, MGLL, MGST1, MKI67, MLEC, MLLT11, MMAB, MMP2, MORF4L1, MORF4L2, MOSMO, MPG, MRPL13, MRPL17, MRPL18, MRPL22, MRPL36, MRPS18C, MRPS6, MT-ND2, MT1E, MT1X, MT2A, MTDH, MTLN, MTUS1, MXD3, MYL12A, MYL6, MZT1, NAA38, NDUFV2, NES, NHERF2, NME4, NT5DC2, NUCKS1, NUDCD2, NUDT15, NUSAP1, ODC1, PAPOLA, PBK, PCBP4, PCMT1, PCYT2, PDPN, PFDN1, PFN2, PGAM1, PHF19, PHGDH, PHLDA1, PHLDA2, PIMREG, PKM, PLAT, PLAUR, PLK1, PLOD3, PLPP2, PMP22, POLR2F, POLR2K, PPP1R14A, PRC1, PRDX3, PRNP, PRR11, PSMA3, PSMA4, PTGES3, PTMA, PTP4A2, PTTG1, PYGB, PYURF, RAB11A, RAB13, RAB32, RAB34, RAD21, RAN, RBBP7, RBP1, RCAN1, RDX, REEP4, RGCC, RHEB, RHOB, RPL22L1, RPL36AL, RPS27, RPS27L, S100A11, S100A4, S100A6, SAPCD2, SDCBP, SERPINE1, SERPINE2, SET, SFPQ, SFRP1, SH3KBP1, SIVA1, SKA2, SLC20A1, SMC2, SMC4, SNCA, SNRPB, SNRPB2, SNRPD1, SNRPG, SNRPN, SNU13, SPARC, SPCS2, SRSF2, SSNA1, ST3GAL4, STK17A, STMN1, STOM, SULT1C4, TAF9, TERF1, TFPI2, TGFBI, THEM6, TIMM10, TIMP3, TINAGL1, TK1, TKT, TM4SF1, TM4SF18, TMEM109, TMEM165, TNFRSF12A, TNFSF10, TOMM7, TPM2, TPM3, TPM4, TPRKB, TPX2, TROAP, TSC22D1, TTC3, TUBA1A, TUBA1B, TUBA1C, TUBA4A, TUBB, TUBB2B, TUBB4B, TUBB6, TXNL4A, TYMS, UBC, UBE2C, UBE2D3, UBE2L3, UBE2S, UCHL1, UQCRC1, USP53, VBP1, VCP, VDAC3, VIM, VPS29, VWF, YWHAH, ZNF706
Column: jciinsight-9-171821-s098.xlsx-LECIV_cluster3_markers-Unnamed_0

Genes (437): ACAT2, ACTG1, ACYP1, ADAM15, ADSL, ANKH, ANKRD1, ANLN, ANXA2, AP1S1, AP1S2, APP, ARHGAP11A, ARHGAP11B, ARHGDIB, ARL6IP1, ARPC1B, ARPC5L, ASF1B, ASPM, ATAD2, ATAD5, ATP1A1, ATP1B3, ATP5MC1, ATXN10, AURKA, AURKB, AXL, BIRC5, BMP4, BRCA2, BRI3, BSG, BTF3, BUB3, C21orf58, CALD1, CALU, CARHSP1, CBX5, CCDC34, CCN1, CCN2, CCNA2, CCND1, CCNF, CCNG1, CCT3, CCT5, CCT6A, CCT8, CD44, CD63, CD74, CDC25B, CDC42EP1, CDCA2, CDCA3, CDCA4, CDCA5, CDCA8, CDK1, CDK4, CDKN2C, CDKN2D, CDKN3, CDT1, CENPA, CENPE, CENPF, CENPK, CENPM, CENPN, CENPU, CENPW, CEP55, CHAF1A, CHCHD10, CISD2, CKAP2, CKAP2L, CKLF, CKS1B, CKS2, CLDN5, CLIC1, CLSPN, CMC2, CMTM7, CNP, COL9A3, COPS6, CORO1B, COTL1, COXFA4, CSDE1, CSRP2, CTHRC1, CTSC, CTSD, CTSL, CUTA, DBF4, DBN1, DCBLD2, DDB2, DDIT4, DEK, DEPDC1, DEPP1, DHCR24, DHFR, DIAPH3, DIPK1B, DKK3, DLGAP5, DNAJC15, DNAJC9, DNMT1, DRAP1, DTYMK, DUSP4, DUT, DYNC2I2, E2F1, EBP, ECHS1, EDN1, EEF2, EGFL7, EID1, EIF1, EIF1AX, EIF3D, EIF3G, EIF3I, EMP3, ENO1, ERRFI1, ESCO2, ETV4, EXOSC8, EZH2, FADS1, FADS2, FAM111A, FAM111B, FAM3C, FBXO5, FBXO7, FEN1, FHL2, FKBP4, FLOT1, FOSL1, FOXM1, FSCN1, FST, GAPDH, GCHFR, GCLM, GINS2, GLRX, GMNN, GRN, GSTK1, GSTO1, GTSE1, H1-0, H1-10, H1-2, H2AX, H2AZ1, H4C3, HELLS, HES4, HEXB, HLA-C, HLA-E, HMG20B, HMGA1, HMGB2, HMGB3, HMGN2, HMMR, HNRNPD, HOXB8, HP1BP3, HRAS, HSP90AA1, HSP90AB1, HSPA5, HSPB1, HSPD1, HSPE1, ICMT, IDH2, IGF2BP3, IGFBP6, ITGAE, ITGB1BP1, ITM2C, JUNB, KIF11, KIF20B, KIF23, KIF5B, KIFC1, KNL1, KNSTRN, KPNA2, LDHA, LDHB, LIMCH1, LMNA, LMNB1, LMNB2, LRR1, MAD2L1, MAGED2, MALL, MARCKS, MARCKSL1, MCM5, MDH2, MELK, METRN, MFSD12, MGST1, MIS18BP1, MKI67, MKKS, MLEC, MLF2, MLLT11, MMAB, MOSMO, MPG, MRPL17, MRPL18, MRPL57, MRPS6, MT1E, MT1X, MT2A, MTLN, MXD3, MXD4, MYBL2, MZT1, MZT2B, NCAPG, NDC80, NES, NGFR, NOB1, NQO2, NSD2, NUCKS1, NUDT8, NUF2, NUSAP1, ORC6, PARP1, PBK, PCBP4, PCLAF, PCNA, PDGFB, PEPD, PERP, PFDN2, PFDN4, PFN2, PGP, PHF19, PHGDH, PHLDA1, PHLDA2, PIF1, PIMREG, PKM, PKMYT1, PLAT, PLAUR, PLIN2, PLK1, PLOD3, PLPP2, PMP22, PNRC1, POLR2F, PPFIBP1, PPP1R14A, PPP2R1A, PRADC1, PRC1, PRDX6, PRKDC, PRMT1, PRNP, PSAP, PSIP1, PSMB4, PSMD4, PYGB, RAB13, RAB32, RAB34, RAD21, RAD51, RAD51AP1, RANBP1, RBBP7, RBM17, RBP1, RCAN1, RCN2, REEP4, RGCC, RMI2, RNASEH2B, RNF26, RNF7, RPL22L1, RPL39L, RRM1, RRM2, RSL24D1, RTN4, S100A11, S100A13, S100A6, S100B, SAC3D1, SACK1D, SAP30, SAT1, SEC14L1, SERPINE2, SERPINH1, SFRP1, SGO1, SGO2, SH3KBP1, SIVA1, SKA2, SLC20A1, SLC2A4RG, SLC3A2, SMC1A, SMC2, SMC3, SMC4, SMCO4, SMIM30, SNRNP25, SNRPB2, SNRPD1, SNRPG, SNRPN, SNU13, SORBS2, SOX17, SPARC, SPC24, SPC25, SPCS3, SPDL1, SQLE, SQSTM1, SRI, SRM, SRPX, SRSF2, SSNA1, ST13, ST3GAL4, STK17A, STMN1, STRAP, SULT1C4, SVIP, TACC3, TAX1BP1, TBCA, TCF19, TEDC1, TEX30, TFDP1, TFPI, TGFBI, THBS1, TIMM10, TIMP3, TK1, TKT, TM4SF18, TMEM106C, TMEM97, TMPO, TNFRSF12A, TOP2A, TPI1, TPM2, TPX2, TRA2B, TSC22D1, TUBA1B, TUBA1C, TUBA4A, TUBB2B, TUBB4B, TUBB6, TUBG1, TXNRD1, TYMS, UBB, UBC, UBE2C, UBE2S, UBE2T, UBXN1, UCHL1, UQCC2, UQCRC1, USP1, USP53, VIM, XRCC6, YEATS4, YWHAH, ZDHHC12, ZFP36L2, ZNF581, ZWINT
Column: jciinsight-9-171821-s098.xlsx-LECV_cluster4_markers-Unnamed_0

Genes (420): ACVRL1, AK1, ALDH1A1, AMD1, ANGPT2, ANKRD1, ANP32B, ANP32E, ANXA1, ANXA2, ANXA4, APLP2, ARL6IP1, ARPC1A, ASF1B, ASPM, ATP1A1, ATP5PF, AURKA, AURKB, AXL, BAX, BAZ1B, BCL2L12, BIRC5, BMP4, BOD1, BSG, C12orf57, C12orf75, C19orf33, CACYBP, CALCRL, CALM2, CALU, CARD16, CARHSP1, CAV1, CAVIN2, CBX1, CBX3, CCDC34, CCN1, CCN2, CCNA2, CCNB1, CCNB2, CCND1, CCT6A, CD34, CD44, CD55, CD74, CD81, CD9, CDC20, CDC42EP3, CDCA3, CDCA4, CDH5, CDK1, CDK4, CDKN1A, CDKN3, CDT1, CENPA, CENPE, CENPF, CENPH, CENPN, CENPU, CENPW, CEP55, CETP, CHAF1A, CHCHD2, CHCHD3, CKAP2, CKS1B, CKS2, CLSPN, CMSS1, CMTM7, CNBP, CNP, COL4A1, COL4A2, COL9A3, COPRS, COPS6, COTL1, CRIM1, CSRP2, CSTB, CTHRC1, CTSC, CYCS, DAB2, DAP, DCBLD2, DEK, DHFR, DKK3, DLGAP5, DNAJC15, DNAJC2, DNAJC9, DNMT1, DTYMK, DUT, EBNA1BP2, EDN1, EFEMP1, EIF4EBP1, EIF5A, EMCN, EMG1, ENG, ENO1, ESM1, ETV4, FABP4, FADS3, FAM3C, FBLIM1, FBXO7, FDFT1, FDPS, FEN1, FERMT3, FHL1, FHL2, FKBP4, FLNA, FLOT1, FOSL1, FOXM1, FSCN1, FST, FTH1, GAPDH, GCSH, GDF15, GGCT, GIMAP4, GIMAP7, GINS2, GMFG, GMNN, GPX1, GRN, GSN, GTSE1, H1-10, H2AX, H2AZ1, H2AZ2, H3-3B, H4C3, HDGF, HHIP, HMG20B, HMGA1, HMGB1, HMGB2, HMGCS1, HMGN1, HMGN2, HMMR, HNRNPA0, HNRNPAB, HNRNPH1, HNRNPUL1, HSBP1, HSP90AA1, HSPD1, HSPE1, HSPG2, ICAM2, IFRD2, IGFBP6, IGFBP7, IL32, IL6ST, ILF3, ITM2B, ITM2C, JPT1, KDELR2, KIF20B, KIF22, KNSTRN, KPNA2, LAMA4, LAMP1, LAPTM5, LDHA, LDHB, LGALS3, LGALS9, LRRC59, LSM2, LSM3, LSM4, LSM5, LY6E, MAD2L1, MARCKS, MARCKSL1, MCAM, MCM7, METRN, MGP, MKI67, MLEC, MLF2, MOSMO, MRPL51, MRPS34, MRPS6, MSN, MT-ND2, MT1E, MT1X, MT2A, MVP, MXD3, MXD4, MYBL2, MYH9, MYL12A, MYL12B, MYL6, MYL9, NAE1, NHP2, NME1, NOP56, NT5DC2, NT5E, NTN4, NUCKS1, NUCLEOLIN, NUDC, NUDCD2, NUDT1, NUF2, NUSAP1, OCIAD2, OPTN, ORC6, P2RX4, PAICS, PALMD, PARP1, PBK, PCBP4, PCLAF, PCNA, PDAP1, PDPN, PECAM1, PFDN2, PHB1, PHF19, PHLDA1, PHLDA2, PHPT1, PIMREG, PKM, PLAT, PLAUR, PLK1, PLOD3, PLPP1, PMP22, PNP, PODXL, POLD2, POLE4, POLR2C, POLR2F, POLR2J, POLR3G, POLR3K, POP7, PPM1G, PPP1R14A, PRC1, PRCP, PRNP, PRR11, PSIP1, PTGES3, PTTG1, PTX3, PYGB, RAB13, RAB34, RAC2, RAD21, RAD23A, RAMP3, RAN, RANBP1, RBM8A, RBMX, RCAN1, RCN2, RFC2, RHEB, RHOB, RNASEH2A, RNF115, RNF126, RNPS1, ROBO4, RPA3, RPL39L, RPS19BP1, RPS27L, RRM2, S100A4, SAT1, SELENOM, SERBP1, SERPINE2, SET, SGO1, SGO2, SH3KBP1, SIVA1, SKA2, SLC20A1, SMC2, SMC3, SMC4, SNRNP70, SNRPA1, SNRPB, SNRPB2, SNRPC, SNRPD1, SNRPG, SNU13, SORBS2, SPATS2L, SPC25, SPRY1, SQLE, SQSTM1, SRGN, SRP9, SRSF2, SRSF3, SRSF7, SRSF9, SSR3, SSRP1, ST13, ST3GAL4, STING1, STK17A, STMN1, STRAP, TAF6, TBCA, TCF4, TCP1, TFPI, TGFBR2, THBS1, THOP1, TIE1, TIMP2, TIMP3, TK1, TM4SF18, TMEM106C, TMPO, TNFRSF12A, TNFRSF14, TNPO1, TOMM40, TOP1, TOP2A, TP53I3, TPI1, TPM2, TPX2, TUBA1B, TUBA1C, TUBB, TUBB2A, TUBB4B, TUBG1, TXNRD1, TYMS, U2SURP, UACA, UBA2, UBC, UBE2C, UBE2E3, UBE2S, UBE2T, UCHL1, UQCRC1, UROD, USP1, USP53, VAMP5, VAT1, WBP11, WSB1, YBX1, YBX3, YWHAH, YWHAQ, ZWINT
Column: jciinsight-9-171821-s098.xlsx-LECVI_cluster6_markers-Unnamed_0

Paper: PMC10906450 (part 1 of 4)
